Paper: PMC9732042
Gene lists read by software from the paper's tables and supplementary files (Rummagene). Names were converted to human gene symbols, whatever the organism studied; row order is not kept.

Column: 41598_2022_25662_MOESM2_ESM.docx-0-
Caption: were applied where possible. An example of the search strategy is available in Appendix **B**  Supplementary Information 2
Genes (18): RPS16, RPS19, RPS5, RPS25, PSMD1, RPS26, RPS18, RPS23, RPS20, RPS17, RPS13, RPS24, RPS15, FAU, RPS27, RPS29, RPS28, RPS21
